Paper: PMC11019364
Gene lists read by software from the paper's tables and supplementary files (Rummagene). Names were converted to human gene symbols, whatever the organism studied; row order is not kept.

Column: mmc16.xlsx-S15-Table_S15_Variants_in_RatCollection_impact_genes_with_human-GWAS_hits
Genes (2027): A1CF, AACS, AAMP, AAR2, ABCA3, ABCA4, ABCC1, ABCC2, ABCC4, ABCC5, ABCC8, ABHD15, ABR, ACACB, ACAD10, ACAP1, ACBD4, ACCS, ACCSL, ACE, ACOXL, ACP1, ACSF2, ACSL4, ACSM5, ACTA2, ACTRT2, ACTRT3, ACY3, ADAM11, ADAM15, ADAM22, ADAM23, ADAM8, ADAMTS12, ADAMTS13, ADAMTS14, ADAMTS16, ADAMTS20, ADAMTS4, ADAMTS7, ADAMTSL1, ADAMTSL4, ADARB1, ADCY4, ADCY5, ADGRB2, ADGRL2, ADNP, ADRA1A, ADRM1, AEBP2, AFTPH, AGBL1, AGBL3, AGBL4, AGBL5, AGFG1, AGK, AGPAT3, AGRP, AGTRAP, AHNAK, AHNAK2, AHR, AIF1, AIFM2, AIG1, AJUBA, AKAP10, ALDH5A1, ALG9, ALKBH5, ALMS1, ALOX15, ALPK2, ALPK3, AMBRA1, AMH, AMIGO3, AMPD1, AMZ1, ANGPTL6, ANK3, ANKAR, ANKIB1, ANKK1, ANKMY1, ANKRD11, ANKRD13A, ANKRD13B, ANKRD17, ANKRD23, ANKRD27, ANKRD30A, ANKRD33, ANKRD42, ANKRD55, ANKRD9, ANKS1B, ANO4, ANO5, ANO6, ANO9, AOPEP, AP3B1, AP3B2, AP3D1, AP4B1, AP4E1, APC, APEX1, APOA1, APOBR, APOF, APPBP2, ARAP1, ARAP3, ARB2A, AREG, ARFGEF1, ARHGAP1, ARHGAP15, ARHGAP19, ARHGAP23, ARHGAP26, ARHGAP32, ARHGAP35, ARHGAP6, ARHGAP9, ARHGEF17, ARHGEF6, ARID1A, ARID1B, ARID2, ARID4A, ARID4B, ARID5A, ARID5B, ARK2C, ARL15, ARL5C, ARMC3, ARRB1, ARRB2, ARRDC3, ARSB, ART1, ART4, ARVCF, ASAP1, ASAP2, ASCC3, ASIC4, ASIP, ASPSCR1, ASTN2, ASXL1, ASXL2, ATAD5, ATF7IP, ATG9B, ATN1, ATP11B, ATP12A, ATP13A4, ATP13A5, ATP2A2, ATP2C1, ATP2C2, ATP7A, ATP8A2, ATP8B2, ATRNL1, ATRX, ATXN2, ATXN2L, ATXN7L2, ATXN7L3, AUH, AURKB, AXDND1, AXIN1, AXL, B3GAT1, B3GLCT, B3GNT3, B3GNT8, B4GALT6, BACE2, BACH1, BAD, BAG3, BAG5, BAG6, BAHCC1, BAIAP2L1, BANP, BARHL2, BATF, BAZ2B, BBC3, BBOX1, BBS9, BCAN, BCAS1, BCAT2, BCCIP, BCL11A, BCL6, BCL6B, BCL7C, BCL9, BCL9L, BEND3, BEND6, BICRA, BIN1, BIRC6, BLTP3A, BMP1, BMP8B, BNC2, BNIPL, BOC, BOD1L1, BOLA1, BPTF, BRD1, BRD4, BRD7, BRD8, BRD9, BSDC1, BTG4, BTN2A2, BTN3A2, BTNL3, BZW2, C1QTNF4, C1QTNF5, C1RL, C2CD4A, C4A, C7, CA12, CA14, CA5A, CABIN1, CABP4, CACNA1A, CACNA1C, CACNA2D4, CAD, CAMK2D, CAMKK2, CAP2, CAPN1, CAPN12, CAPRIN1, CAPS2, CAPZB, CARHSP1, CARMIL1, CASKIN2, CASP8AP2, CAST, CATSPER3, CBLL1, CBR4, CC2D2A, CCBE1, CCDC102A, CCDC14, CCDC24, CCDC33, CCDC6, CCDC63, CCDC69, CCDC71, CCDC8, CCDC85C, CCDC89, CCDC9, CCK, CCM2L, CCNG1, CCNK, CCNL2, CCSER1, CCT6A, CD244, CD276, CD2BP2, CD300LF, CD4, CD5, CDC123, CDC14A, CDC20, CDC25A, CDC42BPB, CDCA7L, CDCP1, CDH19, CDH22, CDH23, CDH24, CDH4, CDH9, CDHR3, CDK12, CDK5RAP1, CDKL1, CDKN1B, CDT1, CEACAM20, CEBPE, CELSR1, CELSR3, CENPF, CENPT, CEP131, CEP164, CEP57L1, CEP70, CEP89, CERS4, CES5A, CFAP184, CFAP263, CFAP44, CGN, CGRRF1, CHAF1B, CHCHD2, CHD1L, CHD2, CHD3, CHD7, CHGA, CHI3L1, CHID1, CHIT1, CHMP7, CHN1, CHP2, CHRDL1, CHRNA6, CHST14, CHTF18, CIC, CILP2, CIMAP1C, CISD2, CIZ1, CLCF1, CLCN2, CLEC16A, CLEC2D, CLIP1, CLNS1A, CLOCK, CLP1, CLPB, CLSPN, CLSTN2, CLUH, CLUL1, CLVS2, CLYBL, CMC1, CNGB1, CNOT12, CNOT2, CNOT3, CNOT6, CNP, CNTN3, COASY, COBL, COG2, COG5, COL11A2, COL13A1, COL14A1, COL16A1, COL18A1, COL1A1, COL1A2, COL22A1, COL23A1, COL24A1, COL27A1, COL2A1, COL6A2, COL6A3, COL7A1, COL8A1, COMMD5, COP1, COPB1, CORIN, CORO1B, CORO2B, CORO7, CPA5, CPEB1, CPEB3, CPED1, CPLANE1, CPLX4, CPNE5, CPXCR1, CPXM2, CRADD, CRB1, CREB5, CREBZF, CRELD1, CRIP3, CRIPTO, CRISP2, CROCC, CRP, CRYAA, CRYBG1, CRYGN, CRYM, CRYZ, CSF2RA, CSMD2, CSNK1E, CSNK1G3, CSPG4, CSRNP3, CTBP2, CTF1, CTNND1, CTRB1, CTSO, CTU2, CX3CL1, CXCR6, CYC1, CYFIP1, CYLC2, CYP11B1, CYP27B1, CYP2W1, CYP7B1, DAB2, DAB2IP, DACT2, DAZL, DBR1, DBX1, DCAF1, DCAF12L1, DCBLD1, DCDC1, DCHS1, DCLRE1C, DCP1B, DCST1, DCUN1D1, DEFA6, DEGS1, DEGS2, DEK, DENND4B, DENND6B, DEPDC1B, DERL3, DGAT2, DGKD, DGKI, DGLUCY, DGUOK, DHRS3, DHX38, DIAPH1, DIP2A, DIS3, DISC1, DIXDC1, DLG5, DLGAP1, DLGAP5, DLL1, DLX2, DMBT1, DMD, DMRTA1, DMRTA2, DMWD, DNAH10, DNAH11, DNAH12, DNAH14, DNAH17, DNAH3, DNAH8, DNAJC13, DNM1, DOC2A, DOCK1, DOCK11, DOCK2, DOCK3, DOCK9, DOT1L, DPEP2, DPH6, DPY19L3, DPYD, DRG1, DSCAM, DSCAML1, DSPP, DSTYK, DUOX2, DUS2, DUS3L, DUSP1, DUSP10, DUSP15, DUSP16, DUSP26, DUSP9, DVL2, DXO, DYNC2LI1, DYRK1A, DYRK1B, DZIP3, E2F3, ECHDC1, ECRG4, EDA2R, EDEM2, EDN3, EEPD1, EFCAB7, EFHC2, EFNB3, EGFR, EGLN1, EGR1, EGR2, EGR4, EHMT2, EIF2AK4, EIF2S3, EIF3A, EIF3E, EIF4G1, EIF4G3, EIF5, ELAVL3, ELF1, ELL2, ELMO1, ELMO3, ELP4, EMID1, EMILIN1, EML2, ENAH, ENDOG, ENKD1, ENOSF1, ENPP4, ENTPD5, EP300, EP400, EPB41L1, EPB41L3, EPB41L4B, EPC2, EPHA6, EPHB2, EPHB3, EPHX3, EPM2AIP1, EPN3, EPS8L2, ERBB2, ERBB3, ERCC4, ERCC6L2, ERF, ERG, ESYT1, ESYT2, ETFDH, EVA1A, EXOC2, EYA4, F13A1, F5, FAF2, FAIM, FAM107B, FAM111A, FAM114A1, FAM120A, FAM171A1, FAM171A2, FAM227A, FAM8A1, FASLG, FASN, FAT3, FAT4, FBLIM1, FBLN1, FBRSL1, FBXL13, FBXL17, FBXL22, FBXO17, FBXO40, FBXW7, FBXW8, FCER1A, FCGBP, FCGR2A, FCHO2, FES, FEV, FEZF2, FGB, FGD1, FGD3, FGF13, FGFR2, FHAD1, FHOD1, FIG4, FIGN, FILIP1, FKBP1A, FKBP2, FKBP8, FLG2, FLNB, FLT4, FMN1, FMR1, FNIP1, FOCAD, FOLH1, FOS, FOXA1, FOXC1, FOXG1, FOXI3, FOXJ2, FOXK1, FOXK2, FOXN1, FOXN3, FPGT, FREM2, FRMD1, FRS2, FSIP1, FSIP2, FSTL5, FUBP3, FXN, FXR2, FYB1, FZD7, FZR1, GAB1, GABRA2, GABRA5, GABRB1, GAD1, GALNS, GALNT2, GALNT4, GALNTL6, GAREM1, GATC, GATM, GBP1, GBP3, GBP4, GCGR, GCNT1, GCSH, GDAP2, GDF5, GEMIN2, GIMAP4, GIN1, GIPR, GK, GLDN, GLG1, GLI2, GLIS3, GLS2, GLUL, GLYR1, GML, GNAS, GNB1L, GNPNAT1, GOLGA2, GOLGA4, GOPC, GORAB, GP1BA, GP6, GPAT3, GPCPD1, GPD1, GPNMB, GPR101, GPR141, GPR143, GPR152, GPR156, GPR158, GPR179, GPR32, GPR83, GPR88, GPSM1, GPSM3, GRAMD1B, GRAP2, GRB10, GRB14, GRIA1, GRIA4, GRIN2B, GRIPAP1, GRM3, GRM7, GSN, GTF2H4, GTPBP1, GUCY1A2, GUCY2D, GUF1, GXYLT1, HAND2, HARS2, HAS3, HASPIN, HBQ1, HBS1L, HCN4, HDAC7, HELLS, HELZ2, HES7, HEXIM2, HGS, HHAT, HHLA2, HIC1, HINT1, HJURP, HKDC1, HMBS, HMCN1, HMGB1, HNRNPAB, HNRNPC, HNRNPF, HNRNPH1, HNRNPL, HOXA3, HOXA5, HOXB3, HOXC11, HOXC12, HOXC5, HOXD11, HOXD12, HP1BP3, HPGDS, HPSE2, HSCB, HSPA4, HSPG2, HTATIP2, HTR2A, HTT, HUWE1, HYKK, HYOU1, IBSP, IDE, IFI44L, IFNAR1, IFT140, IFT43, IFT81, IGDCC4, IGF2BP2, IGFBP4, IGLON5, IGSF1, IGSF10, IGSF22, IGSF9, IGSF9B, IKZF4, IL17RA, IL1RN, IL22RA2, IL27RA, IL36R, IL6ST, ILDR1, ILDR2, ILF3, IMPG2, INA, INAFM2, INCENP, ING1, INMT, INO80B, INO80D, INPPL1, INSC, INTS7, INVS, IPPK, IQCE, IQSEC1, IRF2BP1, IRF2BP2, IRF2BPL, IRS1, ISM2, ISY1, ITGA10, ITGA5, ITGA7, ITGAL, ITGB3, ITM2A, ITPR1, ITPR3, IZUMO1, JADE2, JAK2, JARID2, JCAD, JPH1, JSRP1, JUND, KALRN, KANSL1, KANSL1L, KANSL3, KARS1, KAT2B, KAT6B, KBTBD11, KBTBD4, KCNA6, KCNB1, KCNC4, KCNE4, KCNH4, KCNIP3, KCNJ15, KCNJ5, KCNK1, KCNQ3, KCTD10, KCTD16, KCTD19, KDM4A, KDM5A, KDM5C, KDM5D, KDM6B, KDM7A, KIDINS220, KIF13A, KIF13B, KIF14, KIF18A, KIF1A, KIF24, KIF26A, KIF2A, KIF3C, KIF9, KLC3, KLF11, KLF2, KLF3, KLHDC1, KLHDC8A, KLHDC8B, KLHL1, KLHL15, KLHL38, KLK10, KLRB1, KMT2B, KMT2D, KMT2E, KPNA2, KRT78, KRT8, KRT86, KRTAP5-1, KTN1, KYNU, L3MBTL3, LACC1, LAMA3, LAMA5, LAMB2, LAMC1, LAMC3, LARP1B, LARP7, LAT2, LAYN, LCAT, LCE1F, LCOR, LCP1, LDB1, LEKR1, LEMD2, LEMD3, LETM2, LFNG, LHCGR, LHFPL4, LHPP, LHX4, LILRB1, LILRB2, LILRB3, LIN9, LMAN1L, LMBRD2, LMNA, LMNB1, LMNTD1, LMO7, LMTK1, LMTK3, LOX, LOXHD1, LPAR2, LPO, LRCH4, LRIG3, LRP10, LRP12, LRP2, LRP2BP, LRP3, LRP4, LRP5, LRP6, LRRC18, LRRC45, LRRC69, LRRFIP1, LRRFIP2, LRRK1, LRSAM1, LTBP2, LTBP3, LURAP1L, LXN, LY75, LYPD8, LYPLAL1, LYRM1, LYRM9, LYST, LZTFL1, LZTS3, MACF1, MACROD1, MAGEL2, MAGI2, MALT1, MAML1, MAML2, MAN1C1, MANBA, MANF, MAP1B, MAP1LC3B2, MAP2K3, MAP2K5, MAP2K7, MAP3K11, MAP3K5, MAP3K8, MAP4, MAPK13, MAPK1IP1L, MAPKBP1, MARK4, MAZ, MBD6, MBLAC1, MBNL1, MBOAT2, MCF2L, MCM3AP, MCM4, MDGA1, MDN1, MED1, MED12L, MED15, MED23, MED25, MED7, MEF2A, MEF2C, MEGF9, MEIS1, MEMO1, MEP1B, METTL15, METTL25, MEX3A, MFHAS1, MFSD6, MGAM, MGAT4D, MGAT5, MIA3, MIB1, MICALL1, MICB, MILR1, MIP, MIPEP, MIPOL1, MIS18BP1, MKRN3, MLC1, MMEL1, MMP1, MMP11, MMP14, MMP20, MMP3, MMRN1, MN1, MOB2, MOB3B, MOBP, MON1B, MORN1, MPL, MPLKIP, MRAP2, MROH5, MROH6, MRPL10, MRPL12, MRPL3, MRPS17, MRTFA, MS4A12, MS4A3, MS4A7, MSI1, MSRA, MSRB3, MST1, MTA1, MTA2, MTAP, MTDH, MTHFD1, MTHFD2L, MTHFSD, MTMR11, MTMR4, MTUS1, MTX1, MUC1, MUC2, MUC4, MUC5AC, MUC6, MUS81, MX2, MYH11, MYH15, MYLK, MYO15A, MYO18B, MYO19, MYO1C, MYO1D, MYO6, MYO9B, MYOCD, MYOF, MYPN, MYRF, MYSM1, MYT1, N4BP3, NAA11, NAA25, NAA38, NAB2, NAGLU, NALCN, NALF1, NALF2, NANOS1, NARS2, NAT14, NAV3, NBAS, NBEA, NBN, NCAM1, NCAPH2, NCOA5, NCOR1, NCOR2, NCR2, NCR3, NDOR1, NDP, NDST2, NEFM, NEIL2, NEIL3, NEK11, NEK9, NEMP2, NEU2, NEU4, NEURL1, NEUROD4, NFAT5, NFATC2, NFATC2IP, NFATC3, NFATC4, NFE2L3, NFIC, NFX1, NHSL1, NID1, NINL, NIPBL, NISCH, NKD2, NKX2-2, NKX2-5, NLRP12, NLRP14, NLRP3, NME6, NME8, NME9, NMNAT3, NNMT, NOL12, NOL4, NOP14, NOS1, NOTCH4, NOVA2, NOXO1, NPAS1, NPEPPS, NPM2, NPR3, NPRL3, NPY1R, NPY2R, NR1D1, NR3C1, NR4A2, NR4A3, NRCAM, NRG3, NRG4, NRXN2, NRXN3, NSUN3, NT5C, NTAN1, NTMT2, NUMA1, NUP133, NUP153, NUP155, NUP160, NUP210L, NUP43, NWD2, NXPE4, NYAP1, OAS3, OASL, OBSCN, OCA2, ODF2, OLFML2B, OPA3, OPRK1, OPRL1, OPTN, ORAI2, ORMDL1, OSBPL1A, OSCP1, OSGIN2, OSMR, OTOL1, OTUD7B, OVCH2, OVOL2, P2RX7, PABPC4, PABPN1, PADI4, PADI6, PALB2, PALD1, PALM2AKAP2, PAN3, PAOX, PAPOLA, PAPOLG, PARD3B, PARN, PARP12, PARP8, PARP9, PATE2, PAX2, PAX5, PBRM1, PBXIP1, PCBP3, PCDH1, PCDH10, PCDH11X, PCDH8, PCDH9, PCDHA4, PCDHB4, PCDHGA10, PCDHGC3, PCED1B, PCGF5, PCLO, PCNX3, PCOLCE, PCOLCE2, PCSK5, PCYOX1, PDCD11, PDE3A, PDE3B, PDE4A, PDE4C, PDE4DIP, PDGFRB, PDGFRL, PDHA2, PDHX, PDIA2, PDIA5, PDLIM1, PDLIM2, PDLIM7, PDZD2, PDZRN4, PEAK1, PEF1, PELI1, PER1, PER2, PER3, PFAS, PFKFB2, PGBD1, PGK1, PGLYRP3, PGPEP1L, PHACTR1, PHACTR2, PHC1, PHC2, PHF1, PHF20, PHF21A, PHF3, PHF8, PHLDA1, PHTF1, PIANP, PICALM, PID1, PIDD1, PIF1, PIGF, PIK3CA, PIK3CD, PIK3R3, PINK1, PINX1, PIPOX, PITPNM1, PITPNM2, PJA1, PKD1, PKD1L1, PKD1L3, PKIB, PKN3, PKNOX2, PKP3, PLA2G10, PLA2G12A, PLA2G15, PLAC8, PLAGL1, PLCB1, PLCB2, PLCE1, PLCG2, PLCH2, PLCL1, PLEKHA7, PLEKHG4, PLEKHG5, PLEKHG7, PLEKHH1, PLEKHM1, PLEKHN1, PLEKHO1, PLK1, PLOD1, PLOD2, PLXNA1, PLXND1, PMEL, PMEPA1, PMPCA, PNKD, PODXL2, POFUT3, POGZ, POLA1, POLA2, POLDIP2, POLG, POLI, POLK, POLN, POLQ, POLR2E, POM121L2, POU2F2, PPARA, PPFIA1, PPFIA2, PPFIA4, PPFIBP1, PPIL6, PPM1B, PPM1G, PPP1R11, PPP1R18, PPP1R1B, PPP2R2A, PPP2R5D, PPP4R3A, PPP5C, PPP6R1, PPRC1, PPT2, PRDM1, PRDM15, PRICKLE3, PRKAA2, PRKAB1, PRKACB, PRKAG2, PRKAR2A, PRKCSH, PRLHR, PRMT5, PROCR, PROM1, PROX2, PRPF40A, PRPF6, PRPH, PRR12, PRRC2A, PRRC2B, PRRT1, PRSS2, PRSS23, PRSS33, PRTFDC1, PSD, PSMB11, PSMD9, PSME4, PTCD1, PTCD3, PTH1R, PTK2B, PTN, PTPDC1, PTPN13, PTPN14, PTPN23, PTPN3, PTPRJ, PTPRK, PTPRM, PTPRS, PUM2, PXDN, PXN, PXYLP1, PYGL, PYGO2, PYROXD2, QTRT1, RAB11FIP4, RAB27B, RAB33A, RAB35, RAB38, RAB40C, RAB6A, RAB9A, RABEPK, RAD23B, RAD9A, RADIL, RAET1E, RAI1, RAI2, RALGAPA2, RALGPS2, RAMP2, RAP1GAP2, RAPGEF2, RAPGEF4, RAPGEF6, RAPH1, RARA, RARG, RASAL1, RASIP1, RASSF6, RAVER1, RBM15B, RBM20, RBM43, RBMS1, RBMS3, RBPJ, RC3H1, RCSD1, RD3, RDX, RECQL5, REEP1, RERE, RERG, REV3L, REXO1, RFC1, RFLNA, RFX2, RFX4, RGL2, RGL3, RGMB, RGS19, RGS7, RHEBL1, RHOQ, RIC8B, RIF1, RIGI, RIMBP3, RING1, RIPOR3, RNASEH2B, RND3, RNF19B, RNF220, RNF41, RNF43, RNFT2, RNPEPL1, ROBO1, ROBO3, ROPN1L, RP1L1, RPAP1, RPGRIP1, RPH3A, RPL3, RPLP2, RPP14, RPS6KA2, RPS6KB1, RPS6KB2, RPTN, RRAS, RRM2, RRP1B, RRP8, RSBN1, RSF1, RTN1, RTN4, RTN4RL2, RUSC1, RXRB, RYR1, RYR2, RYR3, S1PR3, SACK1B, SACK1F, SALL1, SAMD4A, SAMD8, SAMHD1, SAPCD2, SART1, SAXO6, SBNO2, SCAMP5, SCN1B, SCN5A, SCNN1D, SCRIB, SCRN2, SCTR, SDCBP, SDCCAG8, SDK1, SDK2, SEC16B, SEC22A, SEC31B, SELPLG, SEMA3B, SEMA4D, SEMA6D, SERBP1, SERHL2, SERPINB10, SERPINB11, SERPINB13, SERPINB9, SESN2, SETBP1, SETD1B, SETD7, SEZ6, SEZ6L2, SFXN3, SGIP1, SH2B1, SH3BGRL2, SHANK1, SHANK2, SHANK3, SHBG, SHISA5, SHROOM3, SIAE, SIGLEC1, SIK1, SIPA1, SIPA1L3, SIRPB2, SIRPD, SIX3, SIX4, SKOR2, SLBP, SLC11A2, SLC14A2, SLC16A1, SLC16A13, SLC16A6, SLC16A9, SLC17A3, SLC17A4, SLC17A5, SLC1A1, SLC1A3, SLC23A2, SLC23A3, SLC24A3, SLC25A20, SLC27A3, SLC2A4, SLC2A4RG, SLC30A10, SLC30A7, SLC35B3, SLC35D4, SLC35E2B, SLC35F5, SLC38A4, SLC38A6, SLC38A9, SLC39A12, SLC39A13, SLC44A1, SLC44A4, SLC45A1, SLC45A4, SLC4A3, SLC5A9, SLC67A1, SLC6A14, SLC6A4, SLC6A7, SLC7A8, SLC9A5, SLC9B1, SLCO5A1, SLIT1, SLITRK3, SLITRK5, SLK, SLX4IP, SMAD3, SMARCA1, SMARCA4, SMARCC1, SMARCC2, SMARCD1, SMC2, SMCO4, SMG5, SMIM29, SMURF1, SNRPD1, SNTG1, SNX10, SNX13, SNX24, SNX27, SNX29, SNX31, SNX32, SOBP, SOCS7, SORBS2, SORBS3, SORL1, SOST, SOX2, SOX4, SOX7, SP110, SP5, SPATA24, SPATA31D1, SPEF1, SPEM1, SPEN, SPG11, SPHK2, SPICE1, SPIN2A, SPINK6, SPIRE2, SPOCD1, SPOPL, SPPL2B, SPRR1B, SPRY1, SPSB1, SPTBN1, SPTBN5, SPTLC2, SPTSSB, SQLE, SRA1, SRCAP, SREK1IP1, SRGAP2, SRGAP3, SRGN, SRRM2, SRRT, SRSF10, SRSF8, SSBP3, SSC5D, SSR2, ST6GALNAC4, ST8SIA6, STAB2, STAG1, STAG2, STAG3, STAP1, STARD13, STARD9, STAT2, STIM1, STK26, STPG1, STX1B, STXBP5, STXBP5L, SUB1, SUFU, SUGCT, SUGP1, SUN2, SUSD5, SV2A, SVEP1, SVIL, SYCP2L, SYCP3, SYN2, SYNE1, SYNGAP1, SYNJ2, SYT14, SYT2, SYT6, SZT2, TAC4, TACC2, TADA1, TAF15, TAF1B, TAF6L, TAGLN2, TAL1, TANGO2, TANK, TAPBPL, TARBP1, TAX1BP1, TBC1D8B, TBC1D9, TBC1D9B, TBX15, TBX2, TBX6, TCERG1L, TCF15, TCF24, TCF7L2, TCP11, TDRD15, TDRD9, TDRP, TECPR2, TECTA, TEF, TET2, TET3, TEX44, TFRC, TG, TGFBR3, THAP4, THAP6, THBS3, THOC1, THOC7, THOP1, THSD1, TIGD2, TIMD4, TIMM17B, TIMP3, TINAG, TLN2, TLR3, TMCC2, TMEM102, TMEM120A, TMEM131, TMEM132C, TMEM156, TMEM171, TMEM176B, TMEM178B, TMEM179B, TMEM18, TMEM212, TMEM231, TMEM68, TMEM86B, TMLHE, TMOD1, TMPRSS11E, TMPRSS11F, TMPRSS2, TMPRSS6, TMSB4X, TMTC1, TMTC4, TMX2, TMX4, TNF, TNFRSF19, TNFRSF21, TNFRSF9, TNFSF11, TNFSF15, TNNI3K, TNPO3, TNRC18, TNRC6A, TNRC6B, TNS1, TOM1L1, TOR1AIP2, TP53, TP53BP1, TP63, TPCN2, TPO, TRAF5, TRAF7, TRAK1, TRAPPC9, TRERF1, TRIM26, TRIM28, TRIM33, TRIM38, TRIM44, TRIM5, TRIM58, TRIM63, TRIM8, TRIO, TRIOBP, TRIP4, TRIT1, TRPC6, TRPM8, TRRAP, TSEN54, TSHR, TSHZ1, TSKS, TSLP, TSPAN32, TST, TTC16, TTC38, TTC39A, TTC39B, TTC6, TTI2, TTLL5, TTLL7, TTLL9, TTN, TTYH1, TUBGCP2, TUFT1, TULP4, TUSC2, TWF2, TXLNG, TYMP, U2AF1L4, U2AF2, UBA7, UBASH3B, UBE2E2, UBE2O, UBE2Q2, UBE3A, UCP2, UGT2A1, UGT3A2, UHRF1, UIMC1, ULK1, UNC13A, UNC5A, UNC5C, UNC79, UNC93A, UNCX, UNKL, UPP2, URB2, USH2A, USP1, USP19, USP24, USP25, USP5, USP6NL, USP9X, UST, UTP3, UTY, UVRAG, VARS2, VAV1, VPS13B, VPS13D, VPS33A, VPS4A, VPS52, VPS54, VSIG10, VSTM1, VSX2, VWA5B1, VWA7, WBP2, WBP2NL, WDFY3, WDFY4, WDR20, WDR33, WDR36, WDR4, WDR46, WDR48, WDR70, WDR76, WDR86, WDR97, WIPF2, WIPI1, WIZ, WNK1, WNK2, WNT1, WNT3, WNT4, WNT7B, WWC3, WWOX, XBP1, XIRP1, XKR4, XKR6, XPO6, XPR1, XRN1, XYLB, XYLT1, YIPF5, YLPM1, YOD1, YPEL2, ZAN, ZBTB1, ZBTB11, ZBTB40, ZBTB41, ZBTB44, ZBTB5, ZBTB7B, ZC3H10, ZC3H4, ZC3HC1, ZCCHC14, ZCCHC4, ZCWPW1, ZDHHC1, ZDHHC14, ZDHHC18, ZDHHC19, ZDHHC3, ZFAT, ZFHX3, ZFHX4, ZFP36L2, ZFP42, ZFPM1, ZFTRAF1, ZFYVE26, ZFYVE28, ZIC3, ZKSCAN1, ZMIZ1, ZMYM4, ZNF408, ZNF740, ZPR1, ZSCAN20, ZSCAN21, ZSWIM6, ZSWIM8, ZYX, ZZEF1
